Paper: PMC12433172
Gene lists read by software from the paper's tables and supplementary files (Rummagene). Names were converted to human gene symbols, whatever the organism studied; row order is not kept.

Column: tau-14-08-2142-supplementary.pdf-2-CHD3
Genes (6): ABL2, BUB1, MAGED4, MAGED4B, PHLPP2, RPL18A

Column: tau-14-08-2142-supplementary.pdf-4-CHD8
Genes (8): CCT6A, DDX11, EXOC6B, NOP58, NUCLEOLIN, RPL23, RPL37, ZBED3

Column: tau-14-08-2142-supplementary.pdf-5-NI
Genes (9): ASTN2, DKC1, EIF4G1, ERBIN, MPP7, NCALD, PGS1, SLC23A2, ZFC3H1

Column: tau-14-08-2142-supplementary.pdf-9-MEG8
Genes (8): DDX55, GTF2A1, IARS1, SCGB2B2, SF3B3, SNRPN, TCP1, TIMM23

Column: tau-14-08-2142-supplementary.pdf-10-NI
Genes (8): EIF4A2, ENPEP, FGF12, METTL4, RPS2, SH2D7, UBTD2, USP32

Column: tau-14-08-2142-supplementary.pdf-11-SMARCA1
Genes (6): CWF19L1, NCAPD2, PPAN, RPL17, RPS12, TAF1D

Column: tau-14-08-2142-supplementary.pdf-14-RPL23A
Genes (8): CGN, EIF1AX, FASTKD4, MRPL3, NOP56, RAMP1, RPL23A, TTC33

Column: tau-14-08-2142-supplementary.pdf-15-NUDT13
Genes (7): CLYBL, KAT6A, RPL30, RPL39, RPL5, RPS8, WEE1

Column: tau-14-08-2142-supplementary.pdf-16-CCT6A
Genes (7): ATP2B4, CA5B, EEF2, POU6F2, RACK1, RPL13A, RPS13

Column: tau-14-08-2142-supplementary.pdf-17-C14orf159
Genes (7): AAK1, C1orf141, CHD8, RAB3GAP1, RHEX, RPL3, TAF1D

Column: tau-14-08-2142-supplementary.pdf-18-NI
Genes (6): DEGS1, GNL3, KLHL23, NOP58, RPL7A, RTL5
